Gene lists read by software from the paper's tables and supplementary files (Rummagene). Names were converted to human gene symbols, whatever the organism studied; row order is not kept.

Genes (8): B3GALT5, CST1, TFF1, PRSS1, KLHDC7B, ESM1, LEFTY1, CASP14
Column: DataSheet_2.docx-1-Table_S2_Up-regulated_mRNAs_in_RNA-seq_and_TCGA_cohort
Caption: value <0.05 were considered to be significantly enriched. More details are provided in the **Supplementary Methods**  Click here for additional data file

Genes (5): CST1, KLHDC7B, ESM1, PRSS1, CASP14
Column: DataSheet_2.docx-3-Table_S4_The_relative_concentrations_of_candidate_mRNAs_confirmed_by_RT-qPCR_in_urine_exosomes_from_the_BCa_patients_and_healthy_controls_HCs_in_the_training_cohort_n_20
Caption: value <0.05 were considered to be significantly enriched. More details are provided in the **Supplementary Methods**  Click here for additional data file

Paper: PMC8111292
